Paper: PMC5595647
Gene lists read by software from the paper's tables and supplementary files (Rummagene). Names were converted to human gene symbols, whatever the organism studied; row order is not kept.

Column: v1.xml-Table_1-Gene
Genes (5): IL6, MMP13, MMP9, SELE, SELP
